Paper: PMC8980728
Source: Rummagene, which extracts columns of genes from supplementary tables. Genes are given as human symbols even where the study used another organism, and not in the table's order.

Column: S0007114521002087sup001.docx-0-Gene_name
Caption: click here to view supplementary material
Genes (19): ACADS, ACADSB, BCAT1, BCAT2, BCKDHA, BCKDHB, CASR, GRM7, RPS6KB1, SLC1A1, SLC1A3, SLC1A4, SLC38A1, SLC38A2, SLC38A9, SLC3A2, SLC7A1, SLC7A10, SLC7A5
